Paper: PMC9260709
Source: Rummagene, which extracts columns of genes from supplementary tables. Genes are given as human symbols even where the study used another organism, and not in the table's order.

Column: fimmu-13-971769.nxml--Cytokine_levels_pg_ml
Caption: Due to a production error, there was a mistake in **Table 2**  Cytokine levels (pg/ml) in APS group and heathy control groupIL-2IL-4IL-6IL-10IL-17IFN-γTNF-α
Genes (5): IL10, IL17A, IL2, IL4, IL6
